Gene lists read by software from the paper's tables and supplementary files (Rummagene). Names were converted to human gene symbols, whatever the organism studied; row order is not kept.

Genes (25): VSIG8, IGSF8, ALDH5A1, AIM2, PEX19, ZNF844, DUSP23, FCER1A, PSRC1, EPS8L3, PSMA5, PIGM, COPA, CASQ1, SPTA1, NHLH1, CELSR2, CD1E, SLAMF8, KCNJ9, C6orf62, APCS, SORT1, KANK2, KCNJ10
Column: pgen.1009464.s020.xlsx-Sheet1-Gene
Caption: We also fine-mapped a credible set of potential trait-related genes (**S3 Table**)  Credible sets of baseline laboratory trait-related genes.(XLSX)  Click here for additional data file

Paper: PMC8102009
